Paper: PMC11287739
Source: Rummagene, which extracts columns of genes from supplementary tables. Genes are given as human symbols even where the study used another organism, and not in the table's order.

Column: sj-xlsx-4-bbi-10.1177_11779322241267056.xlsx-MYC_vs_Nilotinib_Gene_Dataset-List_of_MYC_and_Nilotinib_dependent_common_genes
Genes (195): ABCB6, ABCF2, ADAM8, ADRA1A, AHI1, ALAD, ALDH3B1, AP3B1, ARHGAP22, ARRB1, ASB4, B3GALT2, BCAT1, BCL2, BCL2L1, BLTP3B, BPGM, BTG2, BUB1, CBR1, CBX7, CCDC40, CCDC85B, CCND2, CD40, CD82, CDKN1C, CDV3, CEBPG, CLPB, COL18A1, COQ7, CST7, CXCL12, DCAF13, DDIT3, DDX28, DEF8, DIAPH3, DRG2, DYRK2, E2F4, EGFL7, EIF1AY, EIF2AK1, EIF2S2, EIF5B, ELAVL2, EMC1, ENSA, EXOSC5, EZR, FAM216A, FBXO11, FBXO22, FECH, FN1, GART, GIT2, GPNMB, GPSM3, GPX5, GRK6, GYPA, H2AJ, HACL2, HEMK2, HEY1, HHEX, HIC2, HK2, HOXB1, HOXD13, HRC, HUS1, IFT56, ILF3, IRS1, ITPR1, KCNAB1, KCTD15, KLHL20, LMAN1, LMX1B, LOX, LPCAT1, LPL, LRP8, LY6E, MAP3K12, MAP7, MAX, MCAT, MED1, MON1B, MTTP, MYB, NCK2, NCLN, NF2, NIBAN1, NIPAL2, NOL7, NR2F2, ODF2, OGDHL, ORC5, P2RX5, PAX8, PCDH7, PCGF2, PDGFRL, PDS5A, PDZK1, PI15, PML, PODXL2, PPARGC1A, PPP1R10, PPP1R16B, PPP2R2D, PRDM10, PRKCA, PRMT7, PRPF31, PRUNE2, QSER1, QTGAL, RAB7A, RAD52, RASSF1, REEP1, RHOH, RIN2, RNF41, RPAIN, RPS6, RRP9, RUBCNL, S100B, SART3, SCLY, SEC23A, SEC23IP, SEL1L, SELENBP1, SELENOP, SEMA3D, SGTA, SHMT2, SI, SIX2, SLC25A15, SLC30A1, SLC30A10, SLC35F5, SLC38A1, SLC7A1, SLCO1A2, SMYD5, SNRPA1, SNX13, SOX18, SPO11, SPTBN2, SSR3, STAMBPL1, SURF2, SYNCRIP, TAF6L, TBC1D22A, TEAD4, TFAP2A, TGFBRAP1, THBS1, TMEM100, TMEM161A, TNFRSF10B, TP53RK, TRA2B, TRIM14, TRMT1, TSFM, TSN, TSPAN32, TUBB2B, TUFT1, WDR74, XYLB, YARS1, YJU2, ZER1, ZFPL1, ZNF277, ZNF668
